Source: Rummagene, which extracts columns of genes from supplementary tables. Genes are given as human symbols even where the study used another organism, and not in the table's order.

Genes (487): ABCE1, ACAA2, ACACA, ACLY, ACTN1, ACTN4, ACTR3, ADAD2, ADSL, AFF3, AGO4, AHCY, AHNAK, AKAP13, ALDH2, ALDOC, ANXA1, ANXA2, ANXA4, ANXA5, ANXA6, APEX1, APOBEC3C, APOBEC3D, APOBEC3F, APOBEC3G, APOBEC3H, ARF1, ARFGAP3, ARHGAP11A, ARHGDIA, ARHGEF28, ARL4C, ARL4D, ARPC4, ARPP19, ASNS, ATIC, ATL3, ATM, ATXN1, ATXN1L, BAG3, BNC2, BRD2, BRPF1, BTF3L4, BZW2, CADM1, CALR, CANX, CAP1, CAPN1, CAPN2, CAPZA1, CAST, CBX3, CCDC12, CCDC47, CD2BP2, CD58, CDC42, CDC42EP4, CDKN2A, CENPE, CEP128, CEP170, CEP250, CEPT1, CFL1, CGAS, CHD7, CHLSN, CKAP4, CLIC1, CLTC, CNN3, CNOT12, CORO1C, CPEB2, CRACR2A, CSRP1, CYB5R3, DARS1, DAXX, DCTN1, DEK, DHX8, DIAPH1, DNAJA1, DNAJC1, DNASE1L2, DNMT1, DPP3, DPYSL2, DRG2, DSC1, DTD1, DYNLL1, ECPAS, EEF1A1, EEF1G, EEF2, EFHD2, EHD1, EHD3, EIF2D, EIF2S3, EIF3A, EIF3B, EIF3D, EIF3E, EIF3H, EIF3L, EIF4B, EIF4E3, EIF4EBP2, EIF4EBP3, EIF4G3, EIF5A2, ELOA, ENDOD1, ENPP2, EPPK1, EPS15, ERCC6L2, ERN1, ESF1, EXD2, EZR, FANCD2, FASTKD3, FASTKD4, FDPS, FHIT, FLNA, FLNB, FN1, FNBP1L, FNDC3B, FRMPD3, FSBP, FYCO1, G6PD, GADD45B, GAPDH, GART, GCC2, GEMIN7, GNAI2, GNAI3, GNL3, GPI, GPS1, GTF3C1, GTPBP3, H1-0, HBS1L, HEMK2, HENMT1, HK2, HMGB2, HNRNPF, HNRNPLL, HSP90AA1, HSP90AB1, HSP90B1, HSPA1B, HSPA5, HSPA6, HTT, HYOU1, IARS1, IDH2, IFI16, IFIT2, IFIT3, IKBKG, IMPDH1, IMPDH2, INF2, INPP5A, INPP5D, INPP5K, INPPL1, INTS7, IQGAP1, IQGAP2, ISG20L2, JAKMIP1, JMJD6, KCNN4, KCTD12, KIAA1671, KIF13B, KIF1B, KIF5B, KIFC1, KPNA2, KRT18, LAP3, LASP1, LCP1, LDHA, LDHB, LGALS1, LGALS3, LIG1, LIG4, LMAN2, LMNA, LMO7, LPP, LRBA, LRPPRC, LRRC59, LRRFIP2, LSM5, LTA4H, LYAR, MACF1, MACROH2A2, MAP3K20, MAP4, MAP4K4, MAPK10, MCRS1, MDN1, MED15, METTL1, MKI67, MORC2, MPG, MRM1, MRTFB, MSH2, MSI2, MSL3, MSN, MTCH2, MTERF1, MTERF4, MTRF1, MYBBP1A, MYL6, MYO18A, MYO6, NAA50, NAP1L1, NAP1L4, NARS2, NCAPH, NDRG1, NFXL1, NHERF1, NIP7, NKRF, NLE1, NOSIP, NPM1, NSUN6, NUAK1, NUAK2, NUGGC, NUMA1, NXT2, OAS1, OAS2, OASL, OGDH, OTUB1, P4HB, PABPC1, PABPC1L, PACS1, PAICS, PAIP2B, PALLD, PAPSS1, PARP14, PARP15, PARP8, PATL2, PATZ1, PCBP4, PDIA3, PDIA6, PDLIM1, PDLIM5, PEG10, PFN1, PFN2, PHF14, PHGDH, PIEZO1, PLCG1, PLEKHA5, PLOD1, PLOD3, PML, POLR1G, POLR2J, POLR2K, POP4, PPA1, PPIB, PPM1G, PPP1CA, PPP1R12A, PPP1R18, PPP5C, PRDX6, PSIP1, PSMA6, PSMA7, PSMC3, PSMD11, PSMD7, PTBP3, PTCD2, PTPN12, PTPRJ, PTRH1, PXN, QTRT1, R3HDM4, RAB18, RAB1B, RAB2B, RAB30, RAB35, RAB37, RAB3GAP1, RAB5A, RAB5C, RAB6A, RAB9A, RABL2A, RAP1GAP2, RAP1GDS1, RBM11, RBM18, RBM20, RBM26, RBM8A, RDX, RECQL, RNF40, RO60, RPL22, RPL4, RPN1, RPS26, RPS3A, RPTOR, RRAGB, RRBP1, RSL1D1, S100A4, SACK1D, SACK1G, SALL2, SAMHD1, SAP30BP, SAR1A, SARDH, SARNP, SDHA, SEC24C, SEC61A1, SEC61B, SH3KBP1, SLU7, SMAD3, SMAD7, SMAP1, SNAI3, SNIP1, SNTB2, SPART, SPCS2, SPPL2B, SPTBN1, SQSTM1, SRP14, SRP19, SRPK2, SRSF6, SRSF7, ST13, STRBP, STT3A, STXBP1, SUGP2, SUN1, SUPT4H1, SYNE1, SYNE2, SYNJ2, TAB2, TAGLN2, TAOK3, TARBP1, TBC1D4, TBC1D9B, TBCD, TCF25, TENT4A, TENT5A, TENT5C, TESC, THOC3, TIMELESS, TIPARP, TLN1, TLR3, TMCO1, TMEM106B, TMEM131, TMEM131L, TNRC6C, TOB2, TP53BP1, TPI1, TPP2, TRAP1, TRDMT1, TRIM21, TRMT1, TRMT13, TSEN2, TSEN54, TTN, TUBA1B, TUBA1C, TUBA4A, TUBB4B, TUFM, TUT1, TXLNA, TXN, UBC, UBE2L3, UHMK1, UQCRC1, URB1, USB1, UTRN, VAMP7, VCL, VCP, VDAC1, WARS1, WDR1, WDR12, WDR6, XPO6, YARS1, YBX3, YLPM1, YWHAQ, YWHAZ, ZBP1, ZBTB20, ZBTB49, ZC3H12A, ZC3H12B, ZC3H12D, ZCCHC24, ZDBF2, ZEB1, ZEB2, ZFP36, ZFP36L1, ZMAT1, ZNF239, ZNF267, ZNF319, ZNF550, ZNF600, ZNF638, ZNF683, ZNF772, ZNF808, ZNFX1, ZNHIT6, ZRANB2
Column: Table_5.xlsx-CD8_Teff_vs_Tnaive_RNA-Gene_name
Caption: Teff, and 115 RBPs at the protein level ( Supplementary Figures 5A, B and **Supplementary Table 5**)  Click here for additional data file

Genes (146): ACAA2, ACTN1, ACTN4, ADSL, AFF3, ANK3, ANXA2, ANXA4, ANXA5, APOBEC3C, APOBEC3G, APOBEC3H, ARHGEF28, ATM, BNC2, C2orf15, CALR, CAP1, CAPZA1, CCDC43, CCNT1, CD2BP2, CDV3, CHD2, CHD7, CKAP4, CORO1C, CSTF2, DAXX, DIAPH1, DNAJC8, EEF1B2, EEF2, EFHD2, EIF2S2, EIF3CL, ELOA, EPPK1, ERCC6L2, ERI1, FANCD2, FEN1, FHIT, FLNA, FNDC3B, G6PD, GFI1, GNAI3, GPN1, GTF3C1, HEMK2, HSPA6, HTT, IDH2, IFI16, IFIT2, JAKMIP1, JMJD1C, KIAA1671, KPNA2, KRT18, LCP1, LMO7, LSM6, MAP1A, MAPRE1, MBLAC2, MCM5, MSN, MYO6, NAA50, NIP7, NOSIP, NUAK1, NUAK2, NXT2, OAS1, OASL, P4HB, PABPC1, PALLD, PARP1, PATL2, PCBP4, PDIA4, PDIA6, PDLIM1, PLD6, PLEKHA5, PLOD1, PPP1CA, PSMD11, PTPN12, PXN, RAB1B, RAB37, RAB3GAP1, RABL2A, RANBP2, RBBP4, RO60, RPL10A, RPL11, RPL13, RPL14, RPL17, RPL19, RPL22, RPL8, RPS12, RPS2, RPS3A, RPS4X, RPS5, RPS6, RPTOR, RRM2, SDHA, SF1, SF3B2, SMAD7, STXBP1, SUN1, TBC1D4, TCF25, TENT5A, TES, TMEM131L, TPT1, TPX2, TRIM21, TSEN2, TSEN54, TUBA1B, UPF3A, USB1, VCL, YWHAQ, ZBP1, ZC3H12B, ZC3H12D, ZEB2, ZFP36, ZNF600, ZNF683, ZNF706
Column: Table_5.xlsx-CD8_Tem_vs_Tcm_RNA-Gene_name
Caption: Teff, and 115 RBPs at the protein level ( Supplementary Figures 5A, B and **Supplementary Table 5**)  Click here for additional data file

Genes (186): ACAA2, ACTN1, ACTN4, ADAD2, ADAT1, ADSL, AKAP13, ANK3, ANXA2, ANXA4, ANXA6, APOBEC3C, APOBEC3G, ARFGAP3, ARHGEF28, BLMH, BNC2, CALR, CAP1, CAPG, CAPN2, CAST, CD2BP2, CD58, CEPT1, CHD1, CHD7, CLIC1, CLUH, CNN2, CORO1C, CORO7, DICER1, DNAJC8, DNMBP, DNMT1, DPYSL2, DSC1, DTD1, DZIP3, EEF2, EFHD2, EIF3E, EIF4G3, ELOA, EML4, ENPP2, ERCC6L2, ERI1, FANCD2, FHIT, FLNA, FNDC3B, FRMPD3, G6PD, GCC2, GFI1, GNL3, GPD2, GTF3C1, HEATR1, HEMK2, HENMT1, HEXIM1, HK2, HNRNPLL, HSPA6, HTT, IDH2, IFI16, IFIT2, IFIT3, IKBKG, INF2, INPP5A, IQGAP1, JAKMIP1, JMJD1C, KCNN4, KIAA1671, KIF13B, KIF2A, KRT18, LASP1, LCP1, LDHB, LGALS1, LIMS1, LMO7, MAP3K20, MAP4K4, MDN1, MPRIP, MSN, MTCH2, MTERF4, MYL6, MYO6, NAP1L1, NAP1L4, NHERF1, NIP7, NKTR, NOSIP, NUAK1, NXT2, OASL, PABPC1, PAF1, PAICS, PALLD, PATL2, PCBP4, PDIA3, PDIA6, PDLIM1, PFN1, PHB1, PHGDH, PLD6, PLEC, PLEKHA5, PLOD1, POLR1G, POLR2K, POLR3G, PPP5C, PTPN12, PXN, R3HDM4, RAB1B, RAB37, RAB3GAP1, RAB6A, RAB9A, RABL2A, RANBP2, RAP1GAP2, RBBP4, RFC2, RNF214, RO60, RPTOR, RREB1, S100A4, SARDH, SERPINB6, SETD7, SMAD7, SMCHD1, SPTAN1, SPTBN1, STXBP1, SUGP2, SUPT4H1, TAB2, TARBP1, TBC1D4, TCF25, TENT5A, TES, THOC3, TMEM106B, TMEM131L, TPP2, TSEN2, TSEN54, TTN, TXLNA, UCHL5, USB1, VCL, WDR43, WDR6, YBX3, YWHAQ, ZBP1, ZC3H12D, ZDBF2, ZEB1, ZEB2, ZFP36, ZNF319, ZNF550, ZNF600, ZNF683
Column: Table_5.xlsx-CD8_Teff_vs_Tcm_RNA-Gene_name
Caption: Teff, and 115 RBPs at the protein level ( Supplementary Figures 5A, B and **Supplementary Table 5**)  Click here for additional data file

Genes (29): ACTN1, ADAT1, BNC2, CCNT1, CNN2, EIF3CL, EZH2, GTF3C1, HK2, HNRNPLL, LIMS1, MBLAC2, MYO6, NFXL1, PHGDH, PLEC, POLR3G, PPIH, RBMS3, RNF214, RRM1, RRM2, SERPINB6, SETD7, TBC1D4, TENT5A, TPX2, TTN, UHRF1
Column: Table_5.xlsx-CD8_Teff_vs_Tem_RNA-Gene_name
Caption: Teff, and 115 RBPs at the protein level ( Supplementary Figures 5A, B and **Supplementary Table 5**)  Click here for additional data file

Genes (177): AATF, ACAT1, ACTN1, ADAR, ADD1, ADNP, AK2, AKAP1, ALDH6A1, ANXA1, ANXA2, ANXA4, APOBEC3G, ARL8B, ATM, BMS1, BYSL, CAPG, CAPN2, CCDC86, CEBPZ, CKAP4, CLIC1, CMSS1, CNN3, CNOT8, COQ5, CORO1C, DCAF13, DDX18, DDX21, DDX24, DDX27, DDX46, DDX47, DDX51, DDX52, DHX33, DIMT1, DNAJC1, DPYSL2, DUT, EFHD2, EIF4EBP3, ENDOD1, ESPL1, EXOSC1, EZR, FAM120C, FHOD1, FKBP4, FLNA, FLNB, FTH1, FTSJ3, GAR1, GATM, GNL3, GTPBP3, HEATR1, HNRNPLL, HSPD1, HSPE1, HYOU1, IDH1, IMP3, IMPDH2, INF2, IQGAP1, IQGAP2, IREB2, KIF13B, KRR1, LAS1L, LDHB, LEMD3, LGALS1, LGALS3, LMO7, MACROH2A2, MCCC1, MDN1, MED14, MOV10, MPRIP, MRTO4, MTERF3, MTHFD1L, MYBBP1A, MYEF2, MYO18A, NDRG1, NDRG2, NHERF1, NHP2, NIFK, NLN, NOC2L, NOC4L, NOL10, NOL11, NOL6, NOL9, NOP14, NOSIP, OASL, P4HB, PAICS, PAK1IP1, PARP16, PARS2, PDCD11, PDIA6, PDLIM1, PELP1, PFN2, PHF14, POLR1G, POLR2F, PPAN-P2RY11, PPIB, PRMT5, PTPN12, PUS3, PYGB, PYM1, RAB3GAP1, RAB3GAP2, RAP1GAP2, RCC2, RCL1, RDX, REXO1, ROCK2, RPL34, RPRD1A, RRP12, RRP1B, RSL1D1, SF3B2, SH3PXD2B, SLC12A2, SMAD3, SNRPD3, SNTB2, SPTBN1, ST13, STRBP, SUN1, SYNCRIP, SYNE2, TAOK3, TARS2, TBC1D4, TBL3, TCF25, TLR8, TRMT10C, TRPT1, TXN, TXNDC5, URB1, UTP14A, UTP15, UTP20, UTP4, UTP6, VCL, WDR12, WDR3, WDR36, WDR75, YTHDC1, YWHAH, YWHAQ, ZBP1, ZC3H12D
Column: Table_5.xlsx-CD8_T_cell_subsets_protein-protein_ID
Caption: Teff, and 115 RBPs at the protein level ( Supplementary Figures 5A, B and **Supplementary Table 5**)  Click here for additional data file

Genes (26): ACTN1, ANXA1, ANXA2, ANXA4, APOBEC3G, ATM, CLIC1, CNN3, DPYSL2, FHOD1, FKBP4, FTH1, HNRNPLL, LEMD3, LGALS1, LGALS3, MPRIP, MYO18A, OASL, PYGB, RAP1GAP2, RCC2, RDX, SMAD3, ST13, SYNE2
Column: Table_5.xlsx-CD8_Tnaive_vs_Tcm_protein-protein_ID
Caption: Teff, and 115 RBPs at the protein level ( Supplementary Figures 5A, B and **Supplementary Table 5**)  Click here for additional data file

Genes (129): AATF, ACTN1, ADAR, ADD1, ALDH6A1, ANXA1, ANXA2, ANXA4, APOBEC3G, ATM, BMS1, BYSL, CAPN2, CEBPZ, CLIC1, CMSS1, CNN3, CNOT8, CORO1C, DCAF13, DDX18, DDX24, DDX47, DDX51, DDX52, DHX33, DIMT1, DNAJC1, DPYSL2, EFHD2, EIF4EBP3, ENDOD1, EZR, FAM120C, FHOD1, FKBP4, FLNA, FTH1, GAR1, GATM, GNL3, GTPBP3, HNRNPLL, HYOU1, IDH1, IMP3, IMPDH2, INF2, IQGAP1, IQGAP2, IREB2, KIF13B, KRR1, LAS1L, LDHB, LEMD3, LGALS1, LGALS3, LMO7, MCCC1, MDN1, MED14, MOV10, MRTO4, MYBBP1A, MYEF2, MYO18A, NDRG1, NHERF1, NIFK, NLN, NOC2L, NOC4L, NOL10, NOL11, NOL6, NOL9, NOP14, NOSIP, OASL, P4HB, PARS2, PDCD11, PDIA6, PDLIM1, PELP1, PFN2, PHF14, PPIB, PRMT5, PTPN12, PYGB, PYM1, RAB3GAP1, RAB3GAP2, RAP1GAP2, RDX, REXO1, ROCK2, RPRD1A, RRP1B, RSL1D1, SMAD3, SNRPD3, SNTB2, SPTBN1, ST13, STRBP, SYNE2, TAOK3, TARS2, TBC1D4, TBL3, TCF25, TRPT1, TXN, TXNDC5, UTP14A, UTP15, UTP20, UTP4, UTP6, VCL, WDR3, WDR36, YTHDC1, YWHAH, YWHAQ, ZBP1
Column: Table_5.xlsx-CD8_Tnaive_vs_Tem_protein-protein_ID
Caption: Teff, and 115 RBPs at the protein level ( Supplementary Figures 5A, B and **Supplementary Table 5**)  Click here for additional data file

Genes (104): ACTN1, ADNP, AKAP1, ALDH6A1, ANXA1, ANXA2, ANXA4, APOBEC3G, ATM, BYSL, CAPN2, CCDC86, CEBPZ, CKAP4, CLIC1, CMSS1, CNN3, COQ5, CORO1C, DCAF13, DDX18, DDX21, DDX27, DDX47, DDX51, DDX52, DHX33, DNAJC1, DPYSL2, EFHD2, EXOSC1, EZR, FHOD1, FLNA, FLNB, FTSJ3, GNL3, GTPBP3, HEATR1, HSPD1, IDH1, IMP3, IMPDH2, IQGAP1, IQGAP2, KIF13B, LAS1L, LDHB, LGALS1, LGALS3, LMO7, MCCC1, MRTO4, MYBBP1A, MYO18A, NDRG2, NHERF1, NHP2, NOC2L, NOC4L, NOL10, NOL11, NOL6, NOP14, NOSIP, OASL, PAICS, PAK1IP1, PARP16, PDCD11, PDLIM1, PELP1, POLR1G, PPAN-P2RY11, PRMT5, PTPN12, RAB3GAP1, RAB3GAP2, RAP1GAP2, RCL1, RDX, RPRD1A, RRP12, RRP1B, RSL1D1, SNTB2, SPTBN1, ST13, STRBP, SYNE2, TAOK3, TARS2, TBC1D4, TRMT10C, URB1, UTP14A, UTP15, UTP20, UTP4, UTP6, VCL, WDR12, WDR36, WDR75
Column: Table_5.xlsx-CD8_Tnaive_vs_Teff_protein-protein_ID
Caption: Teff, and 115 RBPs at the protein level ( Supplementary Figures 5A, B and **Supplementary Table 5**)  Click here for additional data file

Genes (11): ACAT1, APOBEC3G, EFHD2, HSPE1, LDHB, NHERF1, PHF14, PTPN12, RAB3GAP1, RAB3GAP2, YWHAQ
Column: Table_5.xlsx-CD8_Tcm_vs_Tem_protein-protein_ID
Caption: Teff, and 115 RBPs at the protein level ( Supplementary Figures 5A, B and **Supplementary Table 5**)  Click here for additional data file

Genes (27): APOBEC3G, ARL8B, CAPG, CKAP4, CLIC1, DDX47, EFHD2, HNRNPLL, LDHB, MACROH2A2, MTHFD1L, NOL10, NOSIP, POLR2F, PTPN12, RAB3GAP1, RAB3GAP2, RAP1GAP2, RPL34, RSL1D1, SH3PXD2B, STRBP, SUN1, TAOK3, TBC1D4, URB1, ZC3H12D
Column: Table_5.xlsx-CD8_Tcm_vs_Teff_protein-protein_ID
Caption: Teff, and 115 RBPs at the protein level ( Supplementary Figures 5A, B and **Supplementary Table 5**)  Click here for additional data file

Genes (24): AK2, AKAP1, ARL8B, CAPG, CKAP4, DDX46, DUT, ESPL1, HNRNPLL, MTERF3, NDRG1, NOL10, PHF14, POLR2F, PTPN12, PUS3, RAB3GAP1, RAP1GAP2, REXO1, SF3B2, SLC12A2, STRBP, SYNCRIP, TLR8
Column: Table_5.xlsx-CD8_Tem_vs_Teff_protein-protein_ID
Caption: Teff, and 115 RBPs at the protein level ( Supplementary Figures 5A, B and **Supplementary Table 5**)  Click here for additional data file

Paper: PMC8635512 (part 5 of 5)
